Paper: PMC11263594
Gene lists read by software from the paper's tables and supplementary files (Rummagene). Names were converted to human gene symbols, whatever the organism studied; row order is not kept.

Column: 41598_2024_67351_MOESM1_ESM.docx-3-Unnamed_0
Genes (15): PSMD1, RPS13, RPS15, RPS16, RPS17, RPS18, RPS19, RPS20, RPS21, RPS23, RPS24, RPS25, RPS26, RPS27, RPS5
